Paper: PMC11892499 (part 5 of 5)
Gene lists read by software from the paper's tables and supplementary files (Rummagene). Names were converted to human gene symbols, whatever the organism studied; row order is not kept.

Column: ADVS-11-2404510-s002.xlsx-Table_S6-Unnamed_1
Genes (117): NR4A3, HERPUD1, ID2, DLX2, DNAJA4, SLC25A25, ZFP36, ZFAND5, NFKBIZ, FOSB, UBC, TOB1, AKIRIN1, XBP1, DDX3Y, PER1, SOCS3, AMD1, ID3, NFATC1, GEM, HSPH1, MAFF, KLF4, FOSL1, DNAJA1, FAM53C, IRF1, ATF3, PER2, CSRNP1, DDX5, TUBA1A, TSPYL2, HBP1, CKS2, PAFAH1B2, HSP90AA1, EGR1, ID1, IER3, NR4A1, DNAJB1, ICAM1, CDKN1A, TSPYL1, CYCS, ARC, FOS, C6orf62, SRSF3, DDIT3, KLHL15, MYADM, NR4A2, BTG1, HSPA1B, IFRD1, JUND, H3-3B, DUSP2, EGR3, TRIB1, UBB, ETF1, IER2, SIK1, DNAJB9, KLF6, SAT1, BTG2, LMNA, CCNL1, COQ10B, JUN, SLC25A44, MCL1, DDX3X, NFKBIA, ATF4, HSP90AB1, TUBA1B, RGS16, MLF1, HSPA8, ERF, KLF10, SERTAD1, SF1, TUBB4B, HSPA1A, SELENOK, RHOB, MXD1, EGR2, GADD45B, EIF1, ATG101, PPP1R15A, GTF2B, ZBTB21, CLK1, RRP12, EIF5, YWHAG, TNFRSF12A, NFATC2, JUNB, EIF4A3, BRD2, RIPK4, DUSP1, FOSL2, TUBB2A, BHLHE40, HES1, TNFAIP3
